Paper: PMC8564070
Gene lists read by software from the paper's tables and supplementary files (Rummagene). Names were converted to human gene symbols, whatever the organism studied; row order is not kept.

Column: fgene-12-685646.nxml--Gene; DataSheet1.docx-0-Supplementary_Table_1_the_correlation_of_ten_RNAs_with_COG_Risk_Group_SD; DataSheet1.docx-1-Supplementary_Table_2_the_correlation_of_ten_RNAs_with_Ploidy_SD; DataSheet1.docx-2-Supplementary_Table_3_the_correlation_of_ten_RNAs_with_INSS_Stage_SD; DataSheet1.docx-3-Supplementary_Table_4_the_correlation_of_ten_RNAs_with_MKI_SD; and 2 more
Caption: [HR: 1.507 (95% CI: 1.302–1.712), p = 0.046] were independent prognostic factors of NBL (**Table 1**)  Multivariate Cox regression analysis of ten genesCNR1TMEM160TMUB1SDF2L1ANKRD24CTU1ULBP1PDFF8A3FAXDC2
Genes (10): ANKRD24, CNR1, CTU1, F8A3, FAXDC2, PDF, SDF2L1, TMEM160, TMUB1, ULBP1

Column: DataSheet2.xlsx-Sheet1-gene
Caption: Click here for additional data file
Genes (203): ACMSD, ACSM3, ACSM4, ADAMTS17, ADCY1, ADGRB1, ADM2, AGT, AKR1C1, ALDH3A2, ALK, AMIGO2, ANKDD1B, ANKFN1, ANKRD24, ANKRD6, AQP4, ARG1, ARHGAP21, ASCL1, ASGR1, ASIP, B3GALT5, BAZ2B, BCHE, BIRC5, BMP7, BRINP2, C17orf107, C1QL1, C1QL3, C1QTNF4, C22orf42, C8orf89, CACNA2D3, CALB1, CBX4, CCBE1, CCDC85B, CDCA5, CDH12, CFAP144, CFAP53, CHD5, CHRNA6, CIMAP1B, CLMP, CNR1, CNTN5, CRABP1, CTU1, CYB5R2, DDN, DIPK1A, DLL3, DRD4, DUSP4, EEF1G, EN1, ENTPD3, EPB41L3, EPB41L4A, EPOP, EPS8L1, EVX2, EXOC4, F8A3, FAT4, FAXDC2, FBXL8, FBXO30, FEV, FGD6, FMO5, FOXJ1, GABRA5, GABRG1, GAL3ST3, GNG13, GRK3, H3-5, H3C13, H4C3, H4C4, HBG2, HECW2, HFM1, HIF3A, HOXC9, HOXD13, HRH3, HSD17B13, HSD17B3, HTR1B, IER5L, IGSF10, INSRR, JSRP1, KCNJ14, KCNK10, KCNMB2, KCNQ5, KCNT1, KIRREL2, KLF16, KLHDC7B, KLHL4, KLHL41, KLKB1, LDLRAD2, LKAAEAR1, LRRC2, LRRC26, LY6E, MAGED4, MAP7, MESP1, MROH6, MYO15A, MYOZ3, NAALAD2, NCAN, NDST3, NICOL1, NKD2, NME2, NPW, NTRK1, NTSR1, NXPH1, ODC1, PAGE5, PCSK1N, PDE10A, PDF, PGM2L1, PHLDA2, PIK3R1, PITX1, PLCD4, PLXNC1, PNOC, PPP1R14A, PRKACB, PRLHR, PRR7, PRSS35, PTCHD1, PTGER1, RAB3B, RBFOX1, RCOR2, RIMS1, RORB, RPS6KA4, RSPH4A, RTL1, SCN3A, SCN3B, SCN9A, SCT, SDF2L1, SDK2, SFRP1, SLC18A3, SLC1A5, SLC22A10, SLC22A9, SLC2A5, SLC4A8, SLC6A3, SLCO3A1, ST8SIA2, STK33, STMND1, TCF15, TERT, THSD7A, TK1, TLN2, TMC2, TMEM151A, TMEM160, TMEM278, TMUB1, TNNI3, TPGS1, TRIL, TSPEAR, TTC22, TTLL7, TUBB1, UBE2S, ULBP1, ULBP2, UPP2, VEGFD, VGF, VTN, WNT4, WSB1, ZNF467, ZNHIT2
